Paper: PMC10940703
Source: Rummagene, which extracts columns of genes from supplementary tables. Genes are given as human symbols even where the study used another organism, and not in the table's order.

Column: 41467_2024_46194_MOESM1_ESM.pdf-2-Figure
Genes (5): RPS5, RPS27, RPS29, RPS28, RPS26
